Paper: PMC6912239
Gene lists read by software from the paper's tables and supplementary files (Rummagene). Names were converted to human gene symbols, whatever the organism studied; row order is not kept.

Column: jcm-08-01979.nxml--Gene_Abbreviation
Caption: = 0.20 and no significant difference among other markers evaluated between the two groups. **Table 4**  Comparative results of secretome analysis produced from SSc-ASC and HD-ASCVEGF-AMMP-2TIMP-1HGFTGFβ1
Genes (7): COL1A1 COL3A1 GAPDH HGF MMP2 TCEAL1 TIMP1

Column: jcm-08-01979.nxml--Unnamed_0
Genes (10): ANPEP CD34 CD40 CD44 CD80 CD86 ITGB1 NT5E PTPRC THY1
